Source: Rummagene, which extracts columns of genes from supplementary tables. Genes are given as human symbols even where the study used another organism, and not in the table's order.

Genes (46): ADAMTS20, ADGRB1, ACACA, ADGRL3, ANK2, ABCA1, ADAMTS16, ABCC1, ADAMTS12, ANK3, A2ML1, ACAN, AKAP12, ABCA13, AHNAK, ADAMTS9, ABCA12, ADAMTS2, ASH1L, ADAMTS18, ANK1, APOB, ADCY8, ARHGAP21, ADCY2, ALK, ADAMTSL1, AMER1, AKAP9, ABCA4, ADAMTSL3, ASTN1, ADGRB3, ARAP2, ALMS1, ADGRG4, ADGRL2, ABCA2, ANKRD11, ADGRV1, ASPM, AHNAK2, ACACB, AKAP13, AKAP6, AFF2
Column: 13062_2024_564_MOESM1_ESM.docx-0-A2M

Genes (46): CDH9, CNTN5, CDH18, CDH23, CHL1, CACNA1C, BRCA2, BRAF, CASZ1, CNTNAP2, BIRC6, CACNA1B, CHD6, CEP170, CENPF, CDH8, ATP8A2, CACNA1G, BSN, BRINP3, CNOT1, BNC2, CELSR1, CNTN6, BCL9, CACNA1S, CHD4, ATP10A, BMPR2, CDH2, BRWD3, CADPS, CACNA1H, CMYA5, CHD7, CELSR2, CHD5, CDH10, CACNA1E, ATRX, CHD8, CACNA1A, CACNA1F, CDH12, ATM, CARD11
Column: 13062_2024_564_MOESM1_ESM.docx-0-ASTN2

Genes (46): DIDO1, CREBBP, COL4A5, COL27A1, CUBN, COL22A1, DAAM2, CSMD3, DMXL1, CTNNB1, CSMD2, DNAH17, DCHS1, DOCK2, DMD, DNAH5, CNTNAP5, DCLK1, DNAH1, DNAH8, COL5A1, DCAF4L2, COL1A2, COL5A2, CUX2, DNAH10, DLG2, CSMD1, DLGAP2, COL14A1, DNAH7, DNAH11, DCC, COL6A6, COL11A1, CTNNA2, DNAH3, COL12A1, COL6A3, DNAH9, CUL9, DMXL2, DNAH2, COL7A1, DLC1, DISP3
Column: 13062_2024_564_MOESM1_ESM.docx-0-CNTNAP4

Genes (46): EPHB1, FLRT2, FBN3, FAT3, DYSF, ERBB4, DSP, DSCAML1, FRMPD1, FRY, FLNA, GABRA5, GALNT17, FRYL, DSCAM, FNDC1, EPG5, FILIP1, FLG, DOCK5, FN1, FREM2, DOCK8, FCGBP, FBN2, FAT2, EP400, DYNC2H1, DSEL, FMN2, FBN1, EPHA5, EVC2, ERICH3, F8, FAM47C, FAM135B, DST, FRAS1, FAT4, EPHA3, DYNC1H1, FBXW7, FAT1, FLNC, FASN
Column: 13062_2024_564_MOESM1_ESM.docx-0-DOCK3

Genes (46): IGSF10, GPR179, GRIN2A, GPR158, HUWE1, HMCN1, LAMA1, IGSF9B, HSPG2, HERC2, LAMA3, LIFR, BLTP1, LPA, KMT2B, HELZ2, ITPR1, GRIA1, KMT2D, KMT2A, GRIK3, KALRN, GRM5, HECW1, HECTD4, KDR, GREB1, GRIA2, LAMA4, ITPR2, GRIK2, IGF2R, HYDIN, KIF26B, ITPR3, HDAC9, KCNQ5, GRM7, LAMA2, KMT2C, LRP1, LAMA5, HRNR, KCNH7, HERC1, KCNB2
Column: 13062_2024_564_MOESM1_ESM.docx-0-GLI3

Genes (46): MYH13, MAGEC1, MAP3K4, MACF1, MYO15A, MYH6, MYO18B, MAP1B, MDN1, MYCBP2, MED12, MEGF8, MYO16, LRRK2, NCKAP5, LRRIQ1, NEB, MYH11, MAP1A, MAP2, MXRA5, LYST, NAV3, NAV2, MYH2, LRRK1, MUC16, NBEA, NALCN, MPDZ, MYH14, MYH8, MKI67, MTOR, LRP2, NBEAL2, MUC17, MYH9, MTUS2, MYO5A, MGAM, MED12L, MYH7, MYO3A, LRRC7, MUC5B
Column: 13062_2024_564_MOESM1_ESM.docx-0-LRP1B

Genes (46): PCDHA5, PCDHA3, PCDHA6, PCDH17, PCDHB2, PCDH10, OBSCN, PKD1L1, NLRP7, NYAP2, PCDH19, PIK3CA, PCDHB8, PAPPA2, PCDHA4, PCDHGA2, NIPBL, NSD1, NUP205, PCDHA9, PKHD1, PDZD2, NRXN2, OTOGL, PCDH18, PCDHA11, NPAP1, PCDHA2, PCNT, PCDHA13, NRXN1, PAPPA, PCDH11X, NOS1, PCDH9, PCDHB7, PKDREJ, PKD1, PCDHGB3, PCLO, PEG3, PCDH15, PCDHA8, PCDHA12, NOTCH3, NFASC
Column: 13062_2024_564_MOESM1_ESM.docx-0-NEXMIF

Genes (46): PLEC, RIF1, PPFIA2, SCN11A, SCN3A, RIMS1, RNF213, SACS, SCN2A, ROBO2, SCN1A, RELN, POLQ, PTPN14, PRDM9, SALL1, SCN4A, ROBO1, PTPRK, PTPRC, SCN7A, PLXNA1, PXDN, RP1, PLXND1, RP1L1, PTPRM, PREX2, PRUNE2, RIMBP2, RYR1, POLE, SCN5A, RYR3, PTPRZ1, PLCE1, PLCG2, PTPRS, PTPN13, ROS1, PLXNA4, RYR2, PRKDC, PXDNL, PTPRT, RIMS2
Column: 13062_2024_564_MOESM1_ESM.docx-0-PKHD1L1

Genes (46): TECTA, SLITRK5, THSD7B, SPTBN2, SETX, SIPA1L1, SORCS1, SVEP1, SPEF2, SRRM2, TEX15, SDK2, SPAG17, STAB2, SRCAP, SPTA1, TNR, SLIT2, SYNE2, TNC, THSD7A, TMEM132D, SPTBN1, MTCL3, SLIT1, THBS2, SPEG, SDK1, TG, SHANK1, TNN, SPHKAP, TENM2, TIAM1, SYNE1, TCHH, TET1, TNRC6B, TENM1, TAF1L, SFMBT2, TENM4, STAB1, TENM3, SPTB, SLITRK1
Column: 13062_2024_564_MOESM1_ESM.docx-0-SCN9A

Genes (44): WWC3, TRPM6, TTN, ZFHX3, TRPC4, UNC13C, TPO, UBR4, USP9X, VPS13D, ZNF423, VWF, UNC79, TRRAP, WNK3, TRIOBP, TRHDE, ZNF831, WDFY3, ZDBF2, UGGT2, ZFHX4, TULP4, ZEB2, VPS13B, ZNF804B, ZNF292, TRPS1, USH2A, ZC3H13, ZNF804A, VPS13C, XIRP2, ZAN, TRPM3, TRIO, USP34, VPS13A, TNXB, TSHZ3, UTRN, VCAN, ZNF536, ZNF521
Column: 13062_2024_564_MOESM1_ESM.docx-0-TNS1

Genes (20): MUC16, FAT2, RYR3, OBSCN, SYNE1, FAT4, LRP1B, TTN, FAT1, DNAH5, CSMD3, MACF1, DNAH8, RYR2, ADGRV1, NEB, DST, BIRC6, ANK3, PCLO
Column: 13062_2024_564_MOESM1_ESM.docx-4-ElasticNetCV

Genes (20): MUC16, FLNC, DYNC1H1, FCGBP, FAT1, NEB, MUC5B, LRP1, DNAH5, TENM3, FAT4, DNAH1, TTN, ADGRV1, MDN1, DNAH17, DNAH3, OBSCN, CREBBP, MKI67
Column: 13062_2024_564_MOESM1_ESM.docx-4-Lasso

Genes (20): TRRAP, PCDHA8, SCN3A, CNTNAP5, ALK, DNAH2, DYNC2H1, RIF1, ZEB2, KIF26B, STAB2, BRWD3, BMPR2, PCDHB2, IGSF9B, NLRP7, GRIK3, CACNA1E, EVC2, DCC
Column: 13062_2024_564_MOESM1_ESM.docx-4-LinearRegression

Genes (20): TTN, PCDH15, DMD, ATRX, SCN1A, PCLO, UNC13C, FRY, RYR3, TRHDE, MUC16, IGSF10, DNAH8, XIRP2, ITPR2, SYNE1, LRP2, USH2A, SETX, HMCN1
Column: 13062_2024_564_MOESM1_ESM.docx-4-RandomForest

Genes (20): DOCK5, ZAN, FLNC, PTPN14, DNAH2, CHD8, PLCE1, PAPPA, DYNC1H1, EP400, PCDHB8, ITPR1, DIDO1, ADGRL2, CACNA1C, BIRC6, PDZD2, ZNF292, ATP8A2, DSP
Column: 13062_2024_564_MOESM1_ESM.docx-5-RFE

Genes (20): FLNA, PKHD1L1, ABCA2, IGF2R, PKD1, SCN2A, CHD4, TCHH, SCN7A, ADGRV1, CACNA1A, NEB, SPAG17, DOCK5, VPS13D, PCNT, DYNC1H1, CELSR2, CMYA5, PDZD2
Column: 13062_2024_564_MOESM1_ESM.docx-5-Ridge

Genes (20): HERC2, TRIOBP, ADGRV1, DYNC1H1, CELSR2, DNAH8, LRP1, VPS13D, UBR4, MDN1, BRWD3, PKD1, DNAH1, DST, MYO15A, OBSCN, DNAH10, SCN2A, IGF2R, NEB
Column: 13062_2024_564_MOESM1_ESM.docx-5-SVR

Genes (20): CUBN, TULP4, ACACA, SYNE1, SACS, DST, CDH9, UGGT2, ASPM, SETX, USH2A, ITPR2, BIRC6, MACF1, MKI67, SALL1, FAT3, IGSF10, UNC13C, CACNA1S
Column: 13062_2024_564_MOESM1_ESM.docx-5-XGBoost

Paper: PMC11566893
